Paper: PMC7425575
Gene lists read by software from the paper's tables and supplementary files (Rummagene). Names were converted to human gene symbols, whatever the organism studied; row order is not kept.

Column: 13148_2020_913_MOESM2_ESM.xlsx-Table_S3-Table_S3_Differentially_expressed_genes_and_their_annotation
Caption: To identify specific mechanisms that are differentially transcribed in T**2**  Additional file 2: Table S1. Patient characteristics. Table S2. RNA-seq & RRBS read quality and mapping summary. Table S3. Differentially expressed genes and their annotation. Table S4. KEGG enrichment analysis of DEGs. Table S5. DEG GO Clustering. Table S6. Reactome enrichment analysis of DEGs. Table S7. Disease ontology enrichment analysis of DEGs. Table S8. Differentially methylated CpG sites and their annotation. Table S9. KEGG enrichment analysis of DMGs. Table S10. DMG GO Clustering. Table S11. Reactome enrichment analysis of DMGs. Table S12. Disease ontology enrichment analysis of DMGs. Table S13. DEG & DMG overlap genes information
Genes (947): ABCA10 ABCA2 ABCA5 ABCA6 ABCC9 ABLIM1 ABTB1 ACAP3 ACBD4 ACCS ACSL4 ACTB ACTG1 ACTR2 ADAM33 ADAM9 ADAMTS10 ADAMTS9 ADAMTSL4 ADCY4 ADIPOR1 ADM AEBP1 AFDN AGAP6 AHI1 AIF1 AKAP8L AKAP9 ALS2CL ANGPT1 ANGPTL2 ANKRD10 ANKRD12 ANKRD13B ANKRD36 ANKRD36B ANKS1A ANTXR1 ANXA1 ANXA5 AOPEP AOX1 AP1B1 AP2M1 APBB3 APH1A APLP2 APOD ARF3 ARF4 ARF6 ARGLU1 ARHGAP10 ARHGAP31 ARHGAP39 ARHGDIB ARHGEF1 ARHGEF10 ARHGEF17 ARHGEF25 ARHGEF28 ARL8A ASPN ATAD2B ATF3 ATOSA ATP1B1 ATP5F1B ATP8A1 ATRX ATXN2 ATXN3 B2M B4GALT1 BAZ2B BCAT1 BCLAF3 BDP1 BICD1 BIRC6 BLTP1 BNIP3L BOD1L1 BRF1 BRWD1 BTAF1 BTG2 C1QA C1QB C1QBP C1QC C1R C1S C3 C6orf89 C7 CALCOCO1 CALM1 CALM3 CALR CALU CANX CAP1 CAPG CAPN3 CAPN6 CAPN7 CAPNS1 CASC3 CCDC14 CCDC57 CCDC69 CCDC80 CCDC9B CCN5 CCNI CCNL1 CCNL2 CCNT2 CD14 CD163 CD248 CD276 CD34 CD4 CD63 CD68 CD74 CDAN1 CDC25B CDC42 CDK13 CDK5RAP3 CDK9 CDV3 CENPB CEP131 CEP164 CEP192 CEP250 CEP290 CEP85L CERCAM CES1 CFAP44 CFD CFL1 CHD2 CHKA CHMP2B CHP1 CHRDL1 CIRBP CLASP2 CLASRP CLEC10A CLEC3B CLIC1 CLMN CLU CMPK1 CNKSR2 CNN2 CNN3 CNTLN COA5 COBLL1 COG1 COL12A1 COL15A1 COL1A1 COL1A2 COL21A1 COL23A1 COL27A1 COL3A1 COL5A3 COL6A2 COL6A3 COL9A3 COLEC12 COMP COTL1 COX4I1 CPLANE1 CPSF1 CPXM2 CRBN CREBZF CREG1 CRISPLD2 CRTAP CRYBG3 CRYL1 CSAD CSF1R CSPG4 CST3 CTHRC1 CTSB CTSK CTSO CTSS CUBN CUL7 CUL9 CX3CR1 CXCL16 CYBA CYBB CYBRD1 CYP1B1 CYRIA D2HGDH DAB2 DAP DAPK2 DBN1 DCAF12 DCAF8 DCLK1 DCN DDB1 DDHD1 DDX17 DDX5 DENND4B DHRS3 DICER1 DIP2A DIP2C DIS3L2 DMD DMPK DMTF1 DMWD DMXL1 DMXL2 DNAH1 DNAJC3 DNHD1 DNMT3A DOCK5 DOCK6 DOCK7 DOCK9 DOT1L DST DUOX1 DUS1L DYNC2H1 DZIP1L EBP EDRF1 EEF1A1 EEF1B2 EEF1G EEF2 EFEMP1 EFEMP2 EFHD2 EGFL7 EHMT1 EIF3A EIF3L EIF4B EIF4E2 EIF4G2 EIF5A ELF1 ELP1 EMP1 ENGASE ENO1 ENOSF1 EP400 EPB41 ERBIN ERCC6L2 ERLEC1 ERO1B ETF1 EXD3 EXOC1 EXOC3 EZH1 F13A1 FADS3 FAM180B FAM193B FANCC FAR1 FBLN1 FBLN2 FBLN5 FBRSL1 FCGBP FCGR2A FCGRT FER FHIP1B FKBP1A FKBP8 FKBP9 FLVCR2 FLYWCH1 FMNL1 FMOD FNBP4 FOLR2 FRAS1 FSTL1 FTL FUBP1 FYB1 GABARAP GABARAPL2 GABBR1 GAK GALNT16 GALNT2 GANC GAPDH GAREM1 GATAD1 GATAD2A GDF10 GIGYF1 GK5 GLIPR1 GNAI2 GNAS GNG12 GNS GOLGA8A GOLGA8B GOLGB1 GOLM2 GON4L GPC3 GPNMB GPR17 GPR34 GPX1 GPX4 GRN GSAP GSN GSTM2 GUCY1A2 GYPC HBB HCK HDLBP HECTD4 HEMK1 HERC1 HERC2 HEXB HEXIM1 HIF3A HIGD1A HIPK1 HIVEP2 HLA-A HLA-B HLA-C HLA-DPA1 HLA-DPB1 HLA-DQB1 HLA-DRA HLA-DRB1 HLA-DRB5 HLA-E HNRNPA2B1 HNRNPA3 HNRNPDL HNRNPF HNRNPH1 HNRNPU HNRNPUL1 HS1BP3 HSP90AB1 HSP90B1 HSPA12A HSPA4 HSPA8 HTRA1 HTRA3 IDH2 IDUA IGF1 IGF1R IGFBP4 IGFBP5 IGFBP7 IGHMBP2 IL13RA1 IL1R1 INF2 INMT INPP5E INPPL1 INTS11 INTS3 INTS5 IQCN IRF8 ISLR ISM1 ITGA7 ITGAM ITGB1 ITGB2 ITGB4 ITM2A ITM2B ITPR3 ITPRIPL2 JAK1 JUNB KALRN KAT2A KATNIP KDM4C KIAA0040 KIAA0319L KIAA1217 KIAA1328 KIAA1614 KIF21A KIT KLC1 KLF10 KLF8 KLHL3 KMT2A KMT2B KMT2C KMT2D KPNB1 KREMEN1 KSR1 L3MBTL4 LAMA3 LAMA4 LAMA5 LAMB1 LAMP1 LAPTM5 LASP1 LBR LCOR LCP1 LDB1 LDHA LEMD2 LENG8 LEPR LGALS3BP LGALS9 LGMN LHFPL6 LIMS2 LMF1 LMNA LMTK1 LOX LPIN1 LPIN3 LRP3 LRRC37A3 LRRC59 LSP1 LUC7L LUC7L3 LUM LYN LYVE1 LZTR1 MAFB MAGI2 MAMDC4 MAN1A1 MAN2A2 MAN2B1 MAN2B2 MAN2C1 MAP1A MAP1B MAP2 MAP3K12 MAPK7 MAPK8IP3 MAPKAPK2 MAPKBP1 MAST2 MATCAP1 MATR3 MBD6 MCFD2 MCM3AP MCTS1 MDM4 MDN1 ME3 METAP2 METTL22 METTL3 MFAP4 MFAP5 MFN2 MGP MICA MICAL3 MICALL2 MITF MMP2 MMP28 MMS19 MNDA MON2 MOV10 MPEG1 MPZL1 MRC1 MROH1 MSN MTA1 MTERF4 MTR MUC20 MXRA5 MYL12A MYO15B MYO18A MYO5C MYO6 MYO9A MYOC MYOF MYSM1 N4BP2L2 NAV2 NBEAL1 NCKAP1L NCKAP5L NCOA4 NDFIP1 NFASC NFIX NISCH NKTR NLRP1 NNMT NOD1 NOTCH4 NPIPB5 NRBP2 NRXN3 NSD1 NSFL1C NT5E NUCB1 NUCB2 NXF1 OAZ1 OBSCN OBSL1 ODF2L OGA OGT OLFML1 OLFML2B OLFML3 OPHN1 ORAI2 OS9 P4HB PABPC1 PABPN1 PAF1 PAK2 PALLD PAM PAN2 PAPLN PARP10 PARP12 PATJ PBX1 PCBP2 PCBP4 PCDH18 PCGF3 PCNT PCOLCE PDE8A PDIA3 PDIA4 PGGHG PHACTR4 PHLDB1 PHLPP1 PHYKPL PI16 PIGT PKD1 PKM PLA2G6 PLBD1 PLCB4 PLCE1 PLCG1 PLCG2 PLD3 PLEK PLEKHA7 PLEKHG5 PLEKHH2 PLIN3 PLS3 PLTP PLXNA3 PLXNB1 PLXNB3 PNISR PNPLA7 PNRC2 POFUT1 POFUT2 POGLUT3 POGZ PPIP5K1 PPP1R12C PPP1R9A PPP6R2 PRDX4 PRKACA PRKCSH PRKD3 PRP4K PRRX1 PSAP PSME1 PTCH2 PTGER4 PTGFRN PTGIS PTGS1 PTPN11 PTPRA PTPRC PVR PYROXD2 QKI RAB10 RAB31 RAB6A RAB7A RABAC1 RAD52 RALGAPA2 RAP1GAP RAPGEF3 RAPGEF5 RASAL2 RASSF2 RBBP6 RBM12B RBM14 RBM25 RBM28 RBM33 RBM39 RBM5 RBM6 RBPMS RECK RER1 RFX3 RHBDF1 RHOA RHOT2 RHPN1 RIF1 RNASE1 RNASE4 RND3 RNF130 RNF207 RNF213 RNF24 RNPC3 RPL4 RPLP0 RPN1 RPS2 RPS29 RPS3A RPS9 RSRP1 RTTN RUFY3 RYR3 S100A4 SAFB SCARA5 SCN9A SDF4 SEC16B SEC31B SEC62 SECISBP2 SECTM1 SELENOP SELL SELPLG SERINC1 SERPINA3 SERPINB1 SERPINF1 SERPING1 SET SETD1B SETD7 SETDB2 SF3B1 SFPQ SFRP1 SFRP2 SFRP4 SFSWAP SGSM3 SH2B1 SH3GLB2 SH3KBP1 SH3TC2 SHANK3 SHC3 SHPRH SIN3B SIRPA SLA SLAIN2 SLC25A29 SLC39A1 SLC39A7 SLC40A1 SLC43A3 SLC4A5 SLC75A1 SLC8A1 SLC9A3 SLC9A9 SLCO2B1 SLIT3 SLTM SMAP2 SMG1 SMN1 SNED1 SNRNP70 SNX3 SNX9 SOD2 SON SORL1 SPAG9 SPATA13 SPATA6 SPG7 SPI1 SPICE1 SPIDR SPOCK1 SPON1 SPSB3 SPTBN5 SREBF2 SRGN SRP72 SRPX SRRM1 SRRM2 SRSF11 SRSF5 SS18L1 ST6GAL1 STARD9 STAT2 STAT3 STK40 STON2 STX16 SUGP2 SULF1 SUN1 SVEP1 SYK SYMPK SYNE1 SYNE2 SZT2 TAF1C TAGLN2 TANC1 TARBP1 TBC1D2B TBC1D8 TBCD TCIRG1 TEAD1 TGFB3 TGFBI TGFBR1 TGOLN2 THBS2 THEMIS2 THY1 TIA1 TIMP1 TIMP2 TLDC2 TLR4 TM9SF3 TMBIM6 TMED9 TMEM127 TMEM175 TMEM259 TMEM63A TMSB4X TNFRSF14 TNFRSF1A TNK2 TNKS TOGARAM1 TOM1L2 TPI1 TPM3 TPT1 TRAK1 TRAK2 TRIM58 TRIM66 TRIO TRIP10 TRNP1 TRRAP TSC1 TSC2 TSPOAP1 TSPYL2 TTC14 TTC17 TTC21B TTLL3 TTN TTYH3 TUBA1A TUBA1B TUBA1C TUBG2 TUBGCP6 TVP23C TXNDC12 TXNDC5 TYK2 TYROBP U2SURP UACA UBA7 UBB UBE2Q1 UBR4 UBTD2 ULK1 ULK4 UNC13B UNC13D USP22 USP24 USP49 UTRN UVSSA VCAM1 VCAN VDAC1 VEGFB VPS13B VPS13C VPS13D VSIG4 WDFY3 WDR27 WDR59 WDR90 WIPF1 WSB1 WWTR1 XPO6 XRN2 YBX3 YES1 YJU2B YTHDC2 YWHAB YWHAH YWHAZ ZBTB40 ZC3H12C ZDHHC17 ZDHHC7 ZEB1 ZFAND3 ZFC3H1 ZFP36L2 ZFYVE26 ZMAT1 ZMIZ2 ZMYM2 ZMYND8 ZNF251 ZNF280D ZNF292 ZNF318 ZNF335 ZNF337 ZNF37A ZNF407 ZNF423 ZNF460 ZNF462 ZNF471 ZNF529 ZNF638 ZNF655 ZNF692 ZNF783 ZNF83 ZNF84 ZRANB2 ZSWIM8 ZYX ZZEF1

Column: 13148_2020_913_MOESM2_ESM.xlsx-Table_S8-Unnamed_10
Genes (1178): ABCG1 ABHD8 ABLIM2 ABO ABR ACER1 ACP3 ACR ACTG1 ACTR3B ACTRT2 ADAM29 ADAM33 ADAM8 ADAMTS14 ADAP1 ADCY5 ADCY9 ADGRB1 ADI1 ADNP2 ADPRHL1 ADRA2C AEBP2 AGAP1 AGAP3 AGL AGPAT2 AGPAT3 AGRN AJAP1 AK8 AKAP12 ALDH1B1 ALG10 ALKAL1 ALKBH3 ALLC ALPI ALPP ALX3 ALX4 AMER2 ANK3 ANKMY2 ANKRD29 ANKRD40CL ANO1 ANO7 ANO8 ANXA2R AP3D1 AP3M2 AP5Z1 APBB2 APOB APOL5 APRT ARAP2 ARFGEF1 ARHGAP23 ARHGAP27 ARHGAP8 ARHGEF10L ARHGEF16 ARID3A ARRDC1 ARRDC2 ASCL1 ASGR2 ASIC4 ATF4 ATG16L1 ATG5 ATOH7 ATP11A ATP1A3 ATP2C2 ATP5MGL ATP9A AUTS2 AVPR1B AXIN1 B3GALT2 BAMBI BANP BARX1 BATF3 BBS4 BCAT1 BCHE BCL2L13 BCL6 BCL6B BHLHE40 BIK BLOC1S4 BLTP3A BMPER BOK BRD3 BRD9 BRF1 BRSK2 BTF3L4 BUD13 C10orf105 C11orf65 C14orf132 C14orf180 C16orf95 C19orf12 C19orf53 C1QTNF1 C1QTNF12 C1QTNF8 C1QTNF9 C22orf15 C3 C6orf132 C6orf52 C8orf48 CA8 CABLES1 CABLES2 CABP7 CACNA1B CACNA1C CACNA1H CACTIN CADM1 CAMKK2 CAMSAP1 CAPN10 CARD8 CARNS1 CASC3 CASP8 CASR CASZ1 CBFA2T3 CBLB CBX8 CCDC13 CCDC154 CCDC180 CCDC32 CCDC7 CCDC78 CCDC85C CCDC88B CCL25 CCL26 CCND1 CCZ1B CD300A CD320 CD40 CDC34 CDC42EP4 CDCA4 CDH15 CDH18 CDH23 CDH4 CDHR3 CDHR5 CDRT15L2 CDSN CDX1 CDYL CEBPE CELF6 CENPW CEP164 CEP170B CEP295NL CEP43 CEP44 CERK CERS1 CFAP46 CFAP74 CFAP77 CGA CHD5 CHDH CHLSN CHMP6 CHP1 CHRNA1 CHRNA4 CHST1 CHST9 CILP2 CIMAP1D CKAP4 CKS2 CLCA4 CLCNKB CLDN18 CLEC10A CLEC18B CLIP3 CLMN CLN8 CMIP CNFN CNIH4 CNOT6 CNPY1 CNTN1 CNTN5 COBL COL16A1 COL18A1 COL20A1 COL23A1 COL5A1 COL6A1 COL6A3 COPS7A COX7C CPLX1 CPN2 CPNE7 CPZ CRB2 CREBBP CRIP2 CRISPLD2 CRK CRYAA CSGALNACT1 CSMD1 CSNK1A1L CSRNP2 CTCFL CTDP1 CTNNB1 CTNND1 CTSH CTSL CTXN1 CWF19L2 CWH43 CXCL12 CYB5R3 CYFIP1 CYP27C1 CYP2D6 CYP2D7 CYP46A1 D2HGDH DAAM1 DAB2IP DACT1 DAPK3 DAXX DBH DCLK1 DCTD DDRGK1 DDX18 DDX49 DEF6 DEGS2 DENND1A DGKB DGKQ DHRS4L2 DHX8 DIP2C DIPK1B DISP3 DLC1 DLGAP2 DLX1 DLX4 DLX5 DMAC1 DMRT1 DMRTA2 DNAH17 DNAJB6 DNAJC13 DNALI1 DNER DNM3 DNMT3A DOK7 DPF3 DPRX DPYSL4 DSC1 DSCAML1 DTD2 DTNBP1 DUSP8 DYRK1A ECHDC3 EGFL7 EGLN3 EGR2 EIF1 ELANE ELFN1 ELL ELN EMB EN2 ENGASE ENPP7 EPOR EPPK1 EPS8L2 ERBB4 ERC1 ERCC6L2 ERI3 ERICH4 ERRFI1 ETV7 EVX1 EVX2 EXTL3 EZH2 EZR F11 F7 FAM131C FAM151A FAM168B FAM184A FAM20C FAM222A FAM228A FAM241B FAM53A FAN1 FANCD2 FANK1 FAR2 FAT1 FBLN7 FBP2 FBRSL1 FBXL14 FBXL20 FBXO28 FBXO44 FBXO46 FBXO8 FBXW11 FBXW2 FCER2 FCN2 FERMT1 FEZ2 FGD3 FGD4 FGF14 FGF18 FGF19 FGF22 FGF4 FGFR2 FGFR3 FGFR4 FGFRL1 FLRT1 FLYWCH2 FN3K FNDC1 FOSL2 FOXI1 FOXK2 FOXL1 FOXQ1 FRG1 FRG2B FRS3 FSTL3 FTCD FURIN FUT9 FXYD2 FXYD4 FXYD6-FXYD2 FZD9 G6PC3 GAA GABRA5 GABRB3 GABRG3 GAK GAL3ST2 GALNS GALNT11 GALNT14 GALNT9 GALR1 GAREM2 GARIN5A GAS7 GATAD2A GATD3 GBA3 GBP2 GBP5 GDNF GDPD3 GDPD5 GFOD1 GFPT2 GINS2 GLOD4 GLT6D1 GMCL2 GML GNA12 GNAS GNB1L GNG7 GP9 GPATCH2L GPC1 GPER1 GPIHBP1 GPR153 GPR17 GPR35 GPR68 GRAMD4 GRIN3B GRTP1 GSG1L GTF2H2C GULP1 GYPC GZMM H1-8 HAAO HACE1 HAUS1 HCN2 HDAC7 HELZ2 HFM1 HGS HHAT HILPDA HIP1R HIVEP2 HLCS HMBOX1 HMX1 HOXA13 HOXB1 HOXC10 HOXC12 HOXC5 HPCAL1 HR HRH1 HRH3 HS3ST4 HS6ST1 HUNK ICOSLG ID3 IER2 IFI6 IFNGR1 IGSF11 IGSF21 IGSF9B IL17D IL1B IL34 IMMP2L IMPA2 INKA2 INPP1 INPP5A INPP5E INSC INSL5 INSYN2A IQSEC1 IRS2 IRX2 IRX4 ISL1 ISL2 ISOC2 ISX ISYNA1 ITGA9 ITGAV ITIH5 IYD IZUMO1 JADE2 JAG1 JAKMIP3 JCAD JMY KATNAL1 KAZN KBTBD11 KBTBD13 KCNAB2 KCNG2 KCNJ12 KCNJ4 KCNMA1 KCNQ2 KCNT1 KDM4B KDM8 KIF26A KIF2B KIF5B KLF6 KLF9 KLHL22 KLHL29 KNOP1 KRT17 KRTAP10-2 KRTAP10-4 KRTAP13-4 KSR2 KYNU LAIR2 LALBA LAMA3 LAMA5 LAMC2 LANCL2 LARP1 LBR LCE3A LCN10 LCORL LDAF1 LDB3 LDHB LDHD LDLRAD4 LFNG LGALS3BP LHX8 LIMD1 LINGO1 LITAF LMBRD1 LMF1 LMO1 LONRF2 LPIN1 LPP LRG1 LRIG1 LRPAP1 LRRC24 LRRC38 LRRC4C LRRK1 LRRN1 LRRTM2 LRTM2 LSM3 LSP1 LUZP2 LY6D LYPD2 LYZL1 MACO1 MAFA MAFK MANF MAP1LC3B MAP1LC3B2 MAP4K4 MAPK8IP3 MAPK9 MARK4 MAST3 MAT2B MATK MAU2 MBL2 MBP MCHR1 MDGA2 MDM2 MED15 MED9 MEF2A MEGF11 MEIS1 MEIS2 MEIS3 METRNL MGAT5B MGMT MICALL2 MIDN MIOX MKI67 MLLT10 MLNR MLPH MMEL1 MMP17 MN1 MOB2 MOB3A MRGPRE MROH5 MROH6 MRPS12 MS4A12 MSI1 MSI2 MSR1 MSX2 MTCH2 MTERF4 MTNR1B MTRES1 MTSS2 MTUS2 MUC20 MUC4 MUC5B MXI1 MXRA8 MYH11 MYH13 MYL5 MYO15B MYO16 MYO7A MYO9B MYOG MYOM2 MYT1L NAA60 NAT14 NAT16 NATD1 NCCRP1 NCOR2 NDRG1 NDUFS6 NECTIN1 NEK6 NEK9 NETO2 NEURL1 NEURL1B NFATC1 NFIC NFIX NHERF2 NHSL3 NINL NKX6-2 NLRP6 NME3 NMI NNAT NOL4L NPLOC4 NPTX1 NR2F2 NRARP NRBP2 NRG3 NSMCE3 NSUN4 NTF3 NTM NTN3 NTNG2 NUDT1 NUDT16L1 NUMBL NXN OAZ1 OBP2A OBP2B ODF1 OLFM1 OLFM3 OLIG3 ONECUT3 OPLAH OR1D5 OR2J2 OR52B2 OR8S1 OSBPL5 OTOF OTOL1 OTOP3 OTULINL OVOL3 P2RX1 PACRG PACS2 PARL PARVB PARVG PATZ1 PAWR PAX2 PCDH10 PCDH15 PCDH17 PCDHA3 PCDHGB7 PCGF3 PCNX2 PCSK6 PDCD1 PDE3A PDIA6 PDS5B PDZD2 PEMT PEPD PERM1 PEX11G PGLS PGR PHF3 PHYHIP PIAS4 PIEZO1 PIMREG PIP4K2A PIP5K1C PITPNA PITX1 PIWIL1 PKNOX2 PKP1 PKP3 PLB1 PLBD1 PLCG2 PLCH2 PLD5 PLEK PLEKHB1 PLIN4 PLPP1 PLPP2 PLXNA1 PMAIP1 PMF1-BGLAP PODXL POMC POU5F1 PPEF2 PPIL6 PPP2R2C PPP2R3A PPP4R3A PRDM16 PRDM6 PRDM7 PRDX1 PRKAG3 PRPF18 PRPF40A PRR23C PRR29 PRR36 PRSS33 PRSS57 PRTN3 PRXL2B PSMD14 PSMG1 PTBP2 PTGDS PTGIS PTGR3 PTGS1 PTK2 PTP4A3 PTPN1 PTPRD PTPRF PTPRK PTPRO PTPRU PUS1 PVALB PXDN PYGM PYROXD2 QKI QRFP QTGAL RAB28 RAB40B RABGAP1L RAD51B RAD54L RALGDS RAP1GAP2 RAPSN RARA RASA3 RBFA RBFOX3 RBM19 RBMS3 RC3H1 RDH12 RDX RFLNA RFX6 RGMA RHBDF2 RHBDL1 RHOF RILPL1 RIOK1 RMDN2 RMI2 RNASE1 RNF144B RNF152 RNF166 RNF185 RNF213 RNF223 ROBO2 ROR2 RPA1 RPL36 RPN1 RPS16 RPS6KA2 RPS6KC1 RPTOR RSL24D1 RTN4RL2 RTP5 RUSC1 RXRA RYR1 RYR2 S1PR4 SACK1E SALL3 SARDH SBF1 SBK3 SBNO2 SCFD2 SCGB1A1 SCGB1D1 SCN5A SCTR SCUBE1 SDC1 SDF4 SDHB SDK1 SDR9C7 SEC14L1 SEC16B SEMA3C SEMA6B SEMA6C SEMA6D SENP8 SERPINA4 SERPINB13 SERPINB6 SESN1 SETD1B SFSWAP SH2D6 SH3BP2 SH3BP4 SHC2 SHC4 SHD SHFL SHISA8 SIK1 SIN3A SIX1 SLA SLC13A3 SLC16A3 SLC19A1 SLC22A31 SLC25A10 SLC25A25 SLC25A48 SLC28A3 SLC29A4 SLC34A2 SLC35G3 SLC38A12 SLC43A2 SLC48A1 SLC4A2 SLC4A3 SLC5A11 SLC7A5 SLC7A7 SMC2 SMIM5 SMLR1 SMOC2 SMOX SMTN SMUG1 SNAI3 SNAPC2 SNAPC3 SNTG2 SNX20 SNX29 SNX33 SOBP SOWAHA SOX1 SOX11 SOX9 SP1 SPACA7 SPATA19 SPATA3 SPHK1 SPMAP2 SPMAP2L SPOCK2 SPON1 SPON2 SPOUT1 SPRN SPSB1 SPZ1 SRC SSR1 SSTR4 SSTR5 SSU72 ST6GALNAC5 STC2 STK32C STK33 STON1-GTF2A1L STUM SULF2 SV2C SVOPL SYNGR1 TAF1B TAF3 TAF4 TAFA2 TAFA5 TAS1R2 TAX1BP1 TBC1D14 TBC1D16 TBC1D22A TBKBP1 TBL1XR1 TBL2 TBPL2 TBX15 TBX2 TBX4 TCF3 TCF7L1 TECRL TECTA TECTB TEDC1 TEF TELO2 TENM4 TENT5C TEPSIN TESMIN TEX22 TEX29 TFAP2C TFCP2L1 TFF3 TGFB1I1 THSD4 THY1 TIAM2 TIMM13 TIMM17A TIMP2 TJP3 TLE3 TLE4 TLL1 TM6SF2 TMC6 TMEM132A TMEM132C TMEM14C TMEM150B TMEM151A TMEM161A TMEM178A TMEM179 TMEM181 TMEM184A TMEM191C TMEM200C TMEM216 TMEM230 TMEM235 TMEM265 TMEM270 TMEM33 TMEM52 TMEM63A TMEM81 TMPRSS11D TMTC1 TMTC2 TNFRSF19 TNFRSF25 TNFRSF4 TNFRSF6B TNK2 TNNI2 TNNT3 TNRC18 TNS3 TPCN2 TPGS1 TPO TPPP TPSAB1 TRAF3IP2 TRAPPC12 TREH TRIL TRIM2 TRIM24 TRIM36 TRIML1 TRIO TRIP4 TRMT61A TRPC6 TRPM2 TRPM4 TRPM5 TSNARE1 TSPAN18 TSPAN5 TSPAN8 TSPAN9 TSR3 TSSC4 TSSK6 TTC7B TTC8 TTLL10 TTLL12 TUBA3D TUBB6 TUBGCP5 TUSC3 TXK UACA UBAP2L UBASH3A UBASH3B UBE2I UBE2V1 UGT2B10 UGT2B17 UGT2B4 UNC45B UNCX UNKL UQCR11 USP3 USP44 USP6 UVRAG VASH2 VAV2 VGLL4 VHL VPS37C VPS4A VSTM2L VSX2 VWA1 VWC2 WDR19 WDR27 WDR38 WDR4 WDR72 WDR88 WFIKKN1 WIF1 WNT11 WNT3A WNT4 WNT7B WRAP73 WRNIP1 WSCD1 WTAP XXYLT1 YIPF4 ZAR1L ZBTB7A ZBTB7C ZC3H18 ZC3H3 ZDBF2 ZDHHC7 ZFP36L1 ZFP36L2 ZFP42 ZFPM2 ZFYVE1 ZFYVE21 ZFYVE28 ZMYND11 ZNF135 ZNF266 ZNF282 ZNF316 ZNF331 ZNF384 ZNF414 ZNF429 ZNF438 ZNF467 ZNF511 ZNF516 ZNF527 ZNF536 ZNF595 ZNF608 ZNF648 ZNF701 ZNF703 ZNF708 ZNF716 ZNF727 ZNF738 ZNF763 ZNF777 ZNF778 ZNF829 ZNF85 ZNF862 ZNRF4 ZSCAN10

Column: 13148_2020_913_MOESM2_ESM.xlsx-Table_S13-Unnamed_10
Genes (68): ACTG1 ADAM33 BCAT1 BRF1 C3 CASC3 CEP164 CHP1 CLEC10A CLMN COL23A1 COL6A3 CRISPLD2 D2HGDH DCLK1 DIP2C DNMT3A EGFL7 ENGASE ERCC6L2 FBRSL1 GAK GATAD2A GNAS GPR17 GYPC HIVEP2 INPP5E LAMA3 LAMA5 LBR LGALS3BP LMF1 LPIN1 LSP1 MAPK8IP3 MICALL2 MUC20 MYO15B NFIX NRBP2 OAZ1 PCGF3 PLBD1 PLCG2 PLEK PTGIS PTGS1 PYROXD2 QKI RNASE1 RNF213 RPN1 SDF4 SEC16B SETD1B SFSWAP SLA SPON1 THY1 TIMP2 TMEM63A TNK2 TRIO UACA WDR27 ZDHHC7 ZFP36L2

Column: 13148_2020_Article_913.nxml--Gene_symbol
Caption: to the distance of DMCs from transcript start sites (TSSs), 201 DMCs corresponding to 15**3**  Top 20 DMCs within the promoter regionDOK7MIR3648-1GALNT9C15orf57TNNT3P2RX1LMF1VAC14-AS1HOXA-AS3LOC100129931LINC01168SNORD59BSNAI3MIR3687-1LOC100134317MIR663AHGAEBP2CABLES1GBP5
Genes (23): ANKRD36 ANKRD36B ASPN C1QA C1QB C1QC CCDC80 CCN5 CCNL2 CD14 CYBB F13A1 KAT2A LENG8 LYVE1 MPEG1 MRC1 MYO15B PI16 RPS29 SELL SELPLG SPTBN5

Column: 13148_2020_Article_913.nxml--Gene
Genes (10): AEBP2 CABLES1 CCDC32 DOK7 GALNT9 GBP5 LMF1 P2RX1 SNAI3 TNNT3
